Paper: PMC12304165
Source: Rummagene, which extracts columns of genes from supplementary tables. Genes are given as human symbols even where the study used another organism, and not in the table's order.

Column: 41467_2025_62208_MOESM8_ESM.xlsx-CM1_enriched_motifs-motif_name; 41467_2025_62208_MOESM8_ESM.xlsx-CM2_enriched_motifs-motif_name; 41467_2025_62208_MOESM8_ESM.xlsx-CM3_enriched_motifs-motif_name; 41467_2025_62208_MOESM8_ESM.xlsx-CM4_enriched_motifs-motif_name; 41467_2025_62208_MOESM8_ESM.xlsx-CM5_enriched_motifs-motif_name
Genes (559): OVOL2 ZEB1 NR4A2 ZNF24 TGIF2 NFATC2 ELK4 HOXB2 ZFP42 IRF2 TBR1 TFCP2 RFX2 MAFK CEBPA ZNF143 VSX1 ZKSCAN5 NKX2-5 KLF13 ZBTB14 NR1D2 ETV3 DMRTC2 NFIA OLIG1 FOXP3 ZNF317 ZBED1 TBX6 ZSCAN29 BARX2 ALX3 ZBTB26 TBX1 USF1 NKX6-3 ZSCAN4 OSR1 SP4 ZNF140 ZIC1 POU4F1 ELF4 VSX2 YY2 POU3F3 MAZ HLTF GRHL1 HOXD9 HESX1 OVOL1 MEIS3 TCF4 TCF7 FOXG1 RAX NEUROG1 LEF1 REL CEBPB TBP ETV6 ISL2 BATF TBX20 PAX4 OLIG3 RFX5 BACH1 HOXC8 PRRX2 ZNF341 PKNOX1 MLX PLAG1 ATF2 TGIF2LX MEIS2 FOSL1 NR1D1 ZBTB7B PAX9 TFAP2A HOXA10 YY1 NEUROG2 PBX2 E2F4 TFE3 VENTX BHLHE41 PBX1 PAX6 MXI1 HOXA4 HEY1 POU2F2 PITX3 MEF2B NR5A1 ELF5 ZNF652 THAP11 BCL6 ZNF684 SOX4 RORB HOXC9 FOXA1 SOHLH2 THAP1 POU3F1 MEF2D KLF15 PRDM1 NFYC HOXB13 ETV5 NR2F1 TBX19 PPARD ZIC3 HOXA7 TP63 FOSL2 ETV4 NFAT5 NFE2 SOX10 HMBOX1 LHX9 DMRT3 SHOX FOXD2 HOXC12 ESRRB NHLH2 MITF ZNF263 LBX2 HES6 HOXC11 GSX1 MAFG VDR CEBPD FOXK2 SOX18 HIC2 ZNF274 PKNOX2 SPIB MSX1 BSX MYF5 GSC2 GRHL2 SOX9 IRF5 NR6A1 SOX15 NR1H4 POU4F2 ZBTB6 MYCN NFATC1 RXRB TEAD4 ZNF135 ARNT2 MEOX2 TP73 PDX1 FOXB1 HSF1 HOXC4 FIGLA FOXE1 SOX13 ONECUT1 GCM2 ZNF682 ATF4 ARGFX KLF11 GLI2 TGIF1 PRDM4 HOXA2 EMX2 ERG HES5 CTCFL NFIC NR2C2 FOXC2 GSC HOXB8 NRL MEF2C IKZF1 OLIG2 NKX6-2 SRF TP53 HOXD4 TBXT LMX1A EVX2 HOXA13 ELK3 SNAI2 EVX1 TLX2 HINFP NFYB HOXB6 MAFF NHLH1 MNT POU6F1 ATF6 LHX1 ZBTB33 PHOX2A CREB3L1 FOXP2 ESR1 SP8 GSX2 MNX1 E2F7 SPDEF TBX2 BARHL1 ISX POU3F2 ZNF410 TBX15 TEF TEAD3 SP1 BHLHE23 NFATC4 ETV2 PHOX2B POU3F4 SIX1 GATA1 HES2 RHOXF1 ESRRA NFE2L1 CDX1 ZBTB7A GATA5 EGR3 CDX2 IRF8 MEIS1 MTF1 GBX2 TGIF2LY HSF4 OTX2 SRY FOXD1 NR2F2 ELF3 MSANTD3 PBX3 RXRG GLIS2 VAX1 EOMES FOXI1 ZNF528 POU6F2 NFYA OSR2 EGR1 MZF1 VAX2 TBX4 ZNF384 POU5F1B TEAD1 KLF17 POU2F3 TBX3 ZNF354C SOX8 XBP1 UNCX ATF7 NKX2-8 TFAP2C DMRTA2 FOXP1 KLF10 KLF2 HOXC10 MYC HOXD3 E2F1 JDP2 CREB1 GLI3 ZBTB12 ASCL1 GBX1 RELA GFI1 SREBF2 PAX1 NR2C1 RUNX1 RFX3 MGA FOXO4 ZNF136 IRF4 GLIS1 RFX4 ZIC4 HOXA6 CEBPE MYOG SMAD5 CREB3L4 IRF1 MEOX1 JUNB SOX12 PRRX1 SCRT2 FOXA3 JUN RUNX3 NR4A1 HOXB5 TEAD2 MYBL2 HOXB3 INSM1 BHLHE22 HNF1B ELF2 PROX1 HIF1A KLF14 NEUROD2 HOXD10 EHF CREM HOXC13 RARA RAX2 HOXB9 IRF7 THRB PAX3 ESX1 HOXA9 KLF4 MIXL1 HEY2 PAX5 DLX6 FEV DUX4 DRGX EBF3 EGR2 KLF9 LHX5 MYOD1 TCFL5 CLOCK RREB1 SP2 POU2F1 HOXD13 KLF5 TFAP2B LHX2 ZKSCAN1 SNAI1 NFIB IRF3 SOX2 NR3C2 ETS2 FOS BARX1 LHX6 SMAD3 FERD3L USF2 BCL6B BATF3 MLXIPL GATA3 NFATC3 POU1F1 RFX1 ZFP57 STAT1 ONECUT2 IRF6 MEF2A MAFA HOXA5 TFEC FOXF2 ONECUT3 TFEB NOTO PITX1 EMX1 E2F8 ZNF740 SCRT1 GLIS3 CDX4 HSF2 CTCF TBX21 CREB3 NFKB2 ZNF282 BHLHE40 FOXA2 SOX14 RORC ZBTB18 GCM1 SPI1 MYBL1 RORA ELF1 HAND2 ZNF75D GATA6 MYF6 IRF9 RELB MYB POU4F3 CEBPG GATA4 FOXO3 DBP TFDP1 SPIC RFX7 HLF EGR4 SP9 REST NFIL3 FOXH1 TWIST1 HOXB4 MAF ZNF148 BARHL2 NR3C1 GABPA CENPB NFIX PPARG KLF16 LIN54 HNF4A HOXA1 EN1 TCF3 TCF7L2 HNF4G SP3 ZNF16 SREBF1 LMX1B ETV1 ATOH7 HOXD8 OTX1 GMEB2 JUND NKX2-3 LBX1 E2F2 MSGN1 STAT3 TFAP4 FOXN3 DUXA E2F6 ETS1 RUNX2 DLX5 FOXC1 ERF HOXD11 ZNF460 RBPJ TBX5 ATF3 NR1I3 NRF1 FOXO6 DPRX KLF6 NFKB1 PROP1 E2F3 MSX2 FLI1 POU5F1 FOXK1 ZBTB7C PLAGL2 SNAI3 PITX2 SIX2 ZNF449 BACH2 HOXD12 ZNF382 NR1I2 NEUROD1 SOX21 GATA2 HES7 EN2 TCF7L1 TFAP2E FOXL1 MAX CUX2 HNF1A ZBTB32 EBF1 HES1 NKX2-2 ESR2 ELK1 PAX7 VEZF1 ZIC5 NKX6-1 TBX18 MSC HOXB7 CUX1 KLF3
